Gene lists read by software from the paper's tables and supplementary files (Rummagene). Names were converted to human gene symbols, whatever the organism studied; row order is not kept.

Genes (18): DSPP CFAP410 VPS33A P3H1 FGFR2 MEOX1 MCM5 IDUA ASCC1 LRP5 LRRK1 PAPSS2 GHSR WNT1 CWC27 EVC CALCR FKBP10
Column: v1.xml-Table_2-Category

Paper: PMC13680257
